Paper: PMC11068986
Gene lists read by software from the paper's tables and supplementary files (Rummagene). Names were converted to human gene symbols, whatever the organism studied; row order is not kept.

Column: mmc1.docx-3-Target
Genes (5): ABCC1, ATP2A1, PLK4, SIGMAR1, TNF

Column: mmc1.docx-4-Target
Genes (9): CPT1A, CTSL, EPHX2, ERN1, GABRR1, IL2, MMP1, SIRT2, TYMS

Column: mmc1.docx-5-Target_1
Genes (17): CDC42BPA, CPT1A, CTSL, EIF2AK3, EPHX2, ERN1, G6PD, GBA1, GRIA1, HDAC11, HTR1A, IL2, MMP1, PDE4B, SIRT2, TYMP, TYMS

Column: mmc1.docx-7-Target
Genes (11): ADRA1D, CPT1A, CYP1A2, DYRK1B, EPAS1, ERN1, F3, GRIA4, OPRM1, SIRT2, TRPM8

Column: mmc1.docx-8-Target
Genes (8): ABCC1, CPT1A, FASN, HDAC11, PTP4A3, STK3, TNF, TYMS
